Paper: PMC7479747
Source: Rummagene, which extracts columns of genes from supplementary tables. Genes are given as human symbols even where the study used another organism, and not in the table's order.

Column: 41231_2020_Article_66.nxml--Markers_Specific_to_OA
Caption: Interestingly, RA synovium showed significantly higher expression of important chemokines ligands (CCL18, CXCL9, CXCL10, CXCL1**3**)  Top chemokine and interleukins related genes in the DEGs specific to RA compared to healthy and OAIL1R1CX3CR1IL11RACCL5CCR5CCL18CXCL9CXCL10CXCL13IL2RGIL32IL21R
Genes (55): AASS, ADAMTS1, APOLD1, ATF3, BAG3, BCL6, BTG1, CBLB, CCN1, CCNL1, CDKN1A, CEBPB, CEBPD, DDX24, EIF1, EIF4A1, EIF5, ESF1, FGFR1, FOSB, FOSL2, FOXO3, GABARAPL1, GADD45B, GRB10, HAS1, HSPA1A, IL1R1, IRS2, JUN, JUNB, JUND, KLF4, MAFF, MAT2A, MYC, NFIL3, NPAS2, NR4A1, NR4A2, PARD3, PER1, PPP1R15A, PTGS2, RLF, SH3BP5, SLC19A2, SOCS3, SRSF7, TIPARP, TRA2B, YBX3, ZBTB43, ZFP36, ZNF331

Column: 41231_2020_Article_66.nxml--Unnamed_4
Genes (55): ABHD14A, ACOX2, ADGRB3, AKIP1, ANKH, B9D1, BEX3, BTC, CDH2, CLU, COPZ2, CX3CR1, DAB2, EFEMP1, EML1, EPHA3, EPYC, GALNT10, GLT8D2, GULP1, HGF, IGFBP5, IL11RA, KAZALD1, LTC4S, MAB21L2, MEST, MFAP4, MGAT4C, MN1, MRC2, MS4A2, NAP1L3, NDUFC1, NELL1, P4HTM, PAM, PDZRN4, PPP1R3C, PTGS1, PTN, RMDN3, SCARA3, SCRG1, SCUBE2, SIX1, SLC18A2, SLC22A17, SLC5A3, THBS4, TNFRSF11B, TPD52L1, UBE2D4, WNT5B, ZIC1

Column: 41231_2020_Article_66.nxml--Unnamed_6
Genes (41): ADAMDEC1, AIM2, BIRC3, CCL18, CCL5, CCR5, CD2, CSF2RB, CXCL10, CXCL13, CXCL9, CYTIP, FAM20B, GABBR1, GBP1, GZMA, IGL, IL21R, IL2RG, IL32, LAMP3, LAP3, LCK, LCP1, MICB, MREG, NCOR2, NKG7, PLCG2, PLEKHO1, POU2AF1, PSMB9, SECTM1, SEMA4D, SLAMF8, SLC39A8, STAT1, TAP1, TARP, TBC1D9, TPD52

Column: 41231_2020_Article_66.nxml--Symbol
Genes (12): CCL18, CCL5, CCR5, CX3CR1, CXCL10, CXCL13, CXCL9, IL11RA, IL1R1, IL21R, IL2RG, IL32
